Paper: PMC6499900
Source: Rummagene, which extracts columns of genes from supplementary tables. Genes are given as human symbols even where the study used another organism, and not in the table's order.

Column: ofz171_suppl_supplementary_table2.docx-0-Gene
Caption: mutation in 2 genes simultaneously. All mutations were either single-base substitutions or frame-shift mutations (**Supplementary Table 2**)  Click here for additional data file
Genes (10): AP3B1 BLOC1S6 GZMB ITK LYST PRF1 RAB27A STXBP2 UNC13D XIAP
